Gene lists read by software from the paper's tables and supplementary files (Rummagene). Names were converted to human gene symbols, whatever the organism studied; row order is not kept.

Genes (2272): A4GALT ABCA3 ABCB7 ABCC1 ABCE1 ABHD4 ABHD8 ABI1 ACAD8 ACADS ACAP1 ACAP2 ACBD5 ACOT7 ACP5 ACP6 ACSL3 ACSL4 ACTR2 ACY1 ACY3 ACYP2 ADA ADAM10 ADAM17 ADAM19 ADAM9 ADAMTS16 ADAMTS6 ADAMTS7 ADAP1 ADCK5 ADCY7 ADD1 ADISSP ADPRS ADRB2 ADSS2 AEBP2 AFF4 AFTPH AGER AGFG2 AGPAT2 AGPS AGRN AHCTF1 AHCYL2 AHDC1 AIDA AIF1 AIF1L AIM2 AIMP2 AK7 AKAP11 AKAP12 AKAP13 AKAP5 AKAP9 AKIRIN2 AKR7A2 ALCAM ALDH2 ALDH4A1 ALDH6A1 ALG1 ALG10 ALG3 ALKBH8 ALMS1 AMMECR1 AMT AMZ1 ANKDD1A ANKH ANKHD1 ANKIB1 ANKLE1 ANKLE2 ANKRD12 ANKRD17 ANKRD26 ANKRD44 ANKRD49 ANLN ANXA1 ANXA2 ANXA5 ANXA6 AP1S2 AP1S3 AP3M1 APBB1 APC APEX1 APOBEC3B APOBR APOE APPBP2 APPL1 APPL2 ARAP1 ARF5 ARFGEF1 ARFIP2 ARHGAP10 ARHGAP11A ARHGAP12 ARHGAP15 ARHGAP17 ARHGAP18 ARHGAP22 ARHGAP5 ARHGAP8 ARHGAP9 ARHGDIA ARHGEF25 ARHGEF3 ARHGEF6 ARID3A ARID3B ARID4A ARID4B ARIH1 ARL2 ARL4C ARL5A ARL5B ARL5C ARMCX2 ARRDC3 ART4 ARTN ASAH1 ASAH2 ASAP1 ASB2 ASCC3 ASH1L ASL ASNSD1 ASPM ASS1 ASXL2 ATAD1 ATAD2 ATAD2B ATAD5 ATCAY ATF2 ATF3 ATF6 ATM ATOX1 ATP10A ATP10D ATP11B ATP11C ATP13A3 ATP2B1 ATP5F1D ATP5MC1 ATP5ME ATP6V0A1 ATP6V0B ATP6V1A ATP7A ATP8A1 ATR ATRX ATXN3 ATXN7 AURKA AUTS2 AVIL AVL9 AZI2 AZIN1 B3GNT5 B3GNT8 B4GALT3 B9D1 BACE1 BACH1 BAG3 BAK1 BANK1 BANP BATF BATF2 BAX BAZ1A BAZ2B BBX BCAP29 BCAR3 BCAT1 BCKDK BCL11A BCL2L1 BCL2L11 BCL2L14 BCL7C BCL9L BCLAF1 BCORL1 BCS1L BDH1 BDP1 BFAR BIK BIRC6 BLM BLTP1 BLTP3B BLVRB BMI1 BMP2K BMPR1A BNIP3L BOD1L1 BORCS8-MEF2B BPNT2 BPTF BRAF BRCA1 BRCA2 BRD10 BRIP1 BRWD3 BSG BSPRY BST2 BTAF1 BTBD19 BTG3 BTLA BTN2A2 BTNL2 BUB1 BUB3 BYSL C10orf105 C10orf71 C17orf58 C18orf54 C1GALT1 C1QA C1QB C1orf122 C1orf54 C21orf91 C2orf69 C2orf81 C3orf62 C4orf33 C5orf24 C8A C8orf58 C8orf76 C8orf82 CA13 CA2 CAB39 CABP1 CACNA1C CACNA2D4 CACNB1 CALHM3 CAMK1 CAMK1D CAMK2A CAMK2B CAMP CAMSAP2 CAND2 CAPG CAPN10 CAPN7 CASKIN2 CASP4 CASP8AP2 CAST CBFA2T3 CBL CBLL1 CCAR1 CCDC112 CCDC122 CCDC124 CCDC17 CCDC18 CCDC24 CCDC25 CCDC28B CCDC34 CCDC47 CCDC50 CCDC66 CCDC77 CCDC78 CCDC82 CCDC88A CCL27 CCNB1 CCNB2 CCNC CCNE2 CCNG1 CCNH CCNL1 CCNT1 CCNT2 CCR1 CCR6 CCR7 CD164 CD180 CD274 CD28 CD2AP CD300A CD300LF CD36 CD3G CD5 CD52 CD53 CD68 CD69 CD70 CD74 CD82 CD83 CD84 CD86 CDC123 CDC20 CDC25B CDC25C CDC27 CDC37L1 CDC40 CDC42EP3 CDC50A CDC73 CDCA7L CDH17 CDH23 CDH5 CDHR3 CDK13 CDK2AP1 CDK5R1 CDKL3 CDKN1A CDKN1C CDKN2A CDKN3 CEACAM1 CEACAM16 CEBPE CEBPG CEBPZ CELF2 CELSR2 CENPA CENPC CENPE CENPF CENPQ CENPV CEP135 CEP170 CEP192 CEP290 CEP350 CEP43 CEP55 CEP57 CEP68 CEP70 CEP97 CERS4 CERT1 CFAP68 CFL2 CFP CGGBP1 CHAF1B CHCHD6 CHD1 CHD2 CHD7 CHD9 CHEK1 CHGB CHIT1 CHM CHML CHMP1B CHRM4 CHRNA9 CHST10 CHSY1 CHTF18 CHUK CIAPIN1 CIB2 CIMIP5 CIRSR CISD3 CKAP2 CKAP2L CKAP4 CKAP5 CKB CLASP2 CLCF1 CLCN3 CLDN23 CLEC12A CLK1 CLOCK CLPB CLPP CLSTN1 CLTC CMIP CMPK1 CMTM3 CNKSR3 CNOT4 CNOT6 CNOT6L CNOT7 CNR2 COG5 COL18A1 COL7A1 COLQ COMMD8 COMMD9 COPB1 COPE COPS2 COQ4 COTL1 COX6B2 CPAP CPE CPEB2 CPEB4 CPLX2 CR2 CRB2 CRB3 CRBN CREB1 CREG2 CREM CRIM1 CRIP1 CRIP3 CRK CRNKL1 CRYBB1 CRYGS CRYZ CSDE1 CSE1L CSF1 CSF2RA CSGALNACT1 CSGALNACT2 CSNK1G3 CSPP1 CSRP1 CSTF3 CTDSPL2 CTSC CTSO CTU2 CUL1 CUL2 CUL3 CUL4B CUL5 CUL7 CUL9 CUX1 CUX2 CWC22 CWC27 CWF19L2 CXADR CXCR3 CXCR4 CXCR5 CYBA CYBB CYLD CYP4F3 CYRIA CYRIB CYSLTR1 CYTIP DAD1 DAP DAPK3 DAPP1 DARS1 DBF4 DBN1 DBT DCAF17 DCLRE1C DCP2 DCPS DCTPP1 DCUN1D1 DCUN1D3 DCUN1D4 DCXR DDAH2 DDB2 DDX10 DDX19A DDX25 DDX39A DDX3X DDX46 DDX52 DDX56 DEK DENND1B DENND3 DENND4A DENND4C DENND5B DEPDC1 DFFA DHCR7 DHRS13 DHRS7 DHRS7B DHX36 DHX40 DHX9 DIP2B DIRAS2 DIS3 DKC1 DLD DLG1 DMAP1 DMPK DMTF1 DMWD DMXL1 DNAI4 DNAJA4 DNAJB13 DNAJB4 DNAJC10 DNAJC12 DNAJC13 DNAJC2 DNAJC25 DNAJC3 DNAL4 DNASE2 DND1 DNM1L DNMT3A DNTTIP2 DOCK10 DOCK11 DOK4 DPF1 DPY19L4 DPYSL4 DR1 DRAM2 DRAP1 DUSP3 DUSP5 DYNC2H1 DYRK2 DYRK3 DYRK4 DZIP3 EBF1 EBI3 ECE1 ECH1 ECHDC3 ECI1 ECT2 EDEM3 EDF1 EEA1 EEPD1 EFHC1 EFNB1 EFR3A EGLN3 EGR3 EHF EIF1AX EIF2A EIF2AK2 EIF2AK3 EIF2S2 EIF3A EIF3E EIF4EBP1 EIF5 EIF5A2 EIF5B EIF6 ELF1 ELK4 ELMOD2 ELOVL6 EML4 EML5 EML6 ENPP6 ENSA ENTPD1 EPB41L1 EPC2 EPHX1 EPM2AIP1 EPRS1 EPS15 ERAP1 ERCC6 ERCC6L ERGIC2 ERGIC3 ERLEC1 ERO1B ERP44 ESCO1 ESCO2 ESF1 ESR2 ESYT2 ETAA1 ETF1 ETNK1 ETV5 EVC EVC2 EVI2A EXOC5 EXOC6 EXOC7 EXTL1 F9 FAM111A FAM114A1 FAM117B FAM133B FAM135A FAM167A FAM167B FAM169A FAM199X FAM20C FAM50B FAM53B FAM76B FANCM FAR1 FBP1 FBXL19 FBXL22 FBXL3 FBXO11 FBXO30 FBXO33 FBXO48 FBXO5 FBXW7 FCER1G FCER2 FCGR3A FCGRT FCHO2 FEM1C FGD2 FGF12 FGF13 FGF2 FGL2 FGR FHIP1A FHIT FHL3 FILIP1L FIS1 FKBP4 FLOT2 FMN2 FMNL3 FMO5 FMR1 FN3KRP FNBP4 FNDC1 FNDC7 FNIP1 FNIP2 FOS FOXK2 FOXN2 FOXO3 FOXO6 FPGT FPR1 FRMD3 FRMD4B FRMD5 FUCA1 FUT8 FXN FXR1 FYTTD1 G2E3 GAB3 GABPA GALNT6 GALNT7 GAPT GAS2L1 GAS2L3 GATAD2B GATM GBP4 GBP5 GBP6 GCC2 GCLC GCNT1 GDI2 GEN1 GET3 GFER GFI1 GFOD1 GFUS GGA3 GGNBP2 GIMAP4 GIMAP6 GIMAP8 GINS2 GIPC1 GLIPR2 GLMN GLS GMFB GML GMNN GMPR GNA13 GNAI3 GNB4 GNG7 GNL2 GNPDA2 GNS GOLGA4 GOLGB1 GOLIM4 GOLM1 GOLM2 GOPC GOT2 GPBP1 GPCPD1 GPD1L GPM6A GPM6B GPR12 GPR132 GPR137 GPR174 GPR65 GPS1 GPX4 GPX7 GRAMD4 GRAP2 GRB2 GRB7 GRHPR GRIK3 GRIK5 GRIN2B GRK5 GRM6 GRN GRWD1 GSN GSR GSS GTF2H1 GTF2IRD1 GTPBP10 GTPBP4 GUF1 GUK1 GXYLT1 HADH HAPLN1 HAPLN3 HARBI1 HAUS3 HAUS6 HAUS8 HAVCR1 HCCS HCK HCN2 HDAC1 HDAC9 HECA HECTD1 HECW2 HEG1 HELLS HELQ HEMGN HERC4 HERC6 HES1 HES6 HEXA HHEX HIBCH HIF1A HIF3A HIP1 HIPK1 HIVEP3 HLA-DOA HLA-DQA1 HLCS HLTF HMGCS1 HMGN5 HMMR HNRNPAB HNRNPH2 HOMER3 HOOK1 HOOK3 HPGDS HS3ST1 HSD11B1 HSD17B10 HSD17B11 HSP90AA1 HSP90B1 HSPA13 HSPA4 HSPA5 HSPB9 HSPBP1 HSPH1 HTATSF1 HVCN1 HYAL2 HYCC1 HYCC2 IBTK ID2 IDH2 IDI1 IER2 IFI35 IFIT2 IFIT3 IFITM1 IFITM3 IFNGR2 IFT57 IFT74 IFT80 IGF2BP3 IGLON5 IKBKB IL10RA IL10RB IL1R1 IL21R IL2RB IL2RG IL3RA IL40 IL4R IL5RA IL6R IL9R ILDR1 IMMP2L IMPA2 IMPACT INF2 INO80D INPP4B INPP5A INPP5F INPPL1 INSR INTS2 INTS6 IPCEF1 IPO7 IQCB1 IRAK2 IREB2 IRF2BP2 IRF2BPL IRF3 ISOC2 ITCH ITGA4 ITGAL ITGAV ITGB1 ITGB2 ITGB3 ITGB5 ITGB7 ITPR1 ITSN2 JAK1 JAK2 JDP2 JMJD1C JMJD8 JRK JRKL JUNB JUND KANK1 KANK3 KATNAL1 KBTBD7 KBTBD8 KCNA3 KCNH6 KCNH7 KCNJ1 KCNJ16 KCNQ1 KCNQ5 KCNRG KCTD6 KCTD7 KDM4C KDM5A KDM6A KHDRBS1 KIAA0586 KIF11 KIF13A KIF15 KIF16B KIF18A KIF19 KIF20B KIF21B KIF23 KIF2A KIF2C KIF3B KIF4A KIF5B KIF9 KIN KLF12 KLF3 KLF6 KLF7 KLHDC1 KLHL11 KLHL22 KLHL23 KLHL24 KLHL25 KLHL28 KLHL3 KLHL36 KMO KPNA3 KPNA4 KRAS KRCC1 KRIT1 KRR1 KRT222 KRT77 KTN1 KYNU L3MBTL3 LAIR1 LAMP2 LARP4 LARP4B LARP7 LAT2 LATS1 LCA5 LCK LCOR LCORL LCP1 LCP2 LDAF1 LDHD LEMD3 LETM2 LFNG LGALS9 LHPP LIG4 LIMA1 LIMD1 LIMS1 LIN54 LIN7C LIN9 LIPC LIX1L LMAN2L LMBRD2 LMF1 LMO4 LMO7 LNPEP LONRF1 LPGAT1 LPP LRFN4 LRG1 LRRC20 LRRC4 LRRC40 LRRC49 LRRC58 LRRCC1 LRRFIP1 LRRK2 LSM6 LST1 LTA LTBP1 LTN1 LUC7L2 LUC7L3 LY6D LY75 LY86 LYNX1 LYPLA1 LYSMD3 LYST LZTFL1 MACF1 MAD2L2 MAFF MAGT1 MALT1 MAML2 MAML3 MAN1A2 MAN2A1 MANBAL MANEA MAP3K1 MAP3K10 MAP3K12 MAP3K2 MAP3K8 MAP4K3 MAPK3 MAPKAPK2 MARCKS MARCKSL1 MARVELD1 MASTL MATK MATR3 MBD2 MBD3 MBD4 MBD5 MBLAC1 MBNL1 MBNL2 MBTD1 MBTPS2 MCCC1 MCM5 MCOLN2 MCRS1 MCTP2 MDM4 MDN1 MED12L MED13 MED14 MED18 MED29 MEF2A MEF2C METRN METRNL METTL4 MFAP1 MFGE8 MFSD6 MGA MGAT4A MGAT5 MIA2 MIA3 MIB1 MIB2 MIER1 MIER3 MIF MILR1 MIS18BP1 MKI67 MKLN1 MLH3 MLKL MMP17 MNS1 MOB1B MOCOS MORC3 MORN1 MOSPD2 MPEG1 MPHOSPH10 MPHOSPH8 MPND MPRIP MPZL1 MREG MRPL1 MRPL12 MRPL14 MRPL17 MRPL2 MRPL28 MRPL54 MRPS12 MRPS6 MRPS7 MS4A1 MS4A7 MSH3 MSH6 MSI2 MSL2 MSR1 MST1 MSTO1 MT-CO1 MT-CYB MT-ND4 MT-ND5 MT-ND6 MTCP1 MTDH MTF2 MTIF2 MTM1 MTMR14 MTMR6 MTPN MTRF1L MUC1 MUS81 MUTYH MVK MXD4 MXI1 MYBL1 MYBPC2 MYCBP2 MYEF2 MYH9 MYL2 MYL4 MYNN MYO15B MYO1E MYO1F MYO5A MYO6 MYO9A MYOF MYOM2 MYPOP MYSM1 MZT1 MZT2B N4BP2 N4BP2L2 NAA10 NAA15 NAA16 NAA38 NAA50 NAB1 NACC2 NAGLU NAIF1 NAMPT NAP1L1 NAPSA NAT9 NBEAL1 NBEAL2 NBN NCAPG NCAPG2 NCK1 NCOA7 NCOR1 NCR3 NDC80 NDRG1 NDST1 NDUFA11 NDUFA13 NDUFB7 NDUFS6 NDUFS7 NDUFS8 NEBL NEDD1 NEDD4 NEIL1 NEIL3 NEK1 NEK2 NEK6 NEK7 NEMF NENF NETO2 NEURL1B NF1 NFAM1 NFAT5 NFATC3 NFE2L3 NIBAN1 NICN1 NID1 NIN NINJ1 NIPA1 NIPBL NKAP NKTR NLE1 NLRC4 NMD3 NOL7 NOL8 NOP14 NOP58 NPAT NPM1 NPTXR NR3C1 NR4A1 NR4A2 NRIP1 NSMCE1 NSUN3 NT5DC2 NT5E NT5M NTHL1 NUCB1 NUCB2 NUCLEOLIN NUDCD1 NUDT16L1 NUDT22 NUDT3 NUFIP2 NUP153 NUP160 NUP210L NUS1 NUSAP1 NXN NXNL2 NYNRIN ODF2L OFD1 OGDH OGFOD2 OGFRL1 OGT OLA1 ORC4 OSBPL8 OSGIN1 OSGIN2 OST4 OTUD4 OXR1 P2RX1 P2RX2 P2RX4 P2RY10 P4HTM PABIR2 PABPC1 PACS1 PACSIN1 PADI2 PADI4 PAFAH1B3 PAG1 PAIP2B PALM PALS1 PAM16 PANK3 PAPLN PAPOLA PAPOLG PARG PARP14 PAX5 PBRM1 PC PCBP1 PCBP4 PCF11 PCM1 PCMTD1 PDCD1 PDCD4 PDCL PDE1B PDE3B PDIK1L PDLIM1 PDLIM3 PDP1 PDS5A PDS5B PDZD8 PEBP1 PECAM1 PECR PEF1 PELI1 PEX13 PFKFB1 PFN2 PGAM2 PGAP1 PGGT1B PGK2 PGLYRP1 PGLYRP2 PHC3 PHF14 PHF20L1 PHF3 PHF6 PHIP PHKB PHTF2 PI4K2B PIBF1 PICALM PIEZO1 PIF1 PIGG PIGN PIGT PIK3AP1 PIK3C2A PIK3C2B PIK3CA PIK3CG PIK3IP1 PIK3R1 PIK3R5 PIKFYVE PILRA PIN1 PIPOX PIWIL2 PKD2L2 PKN1 PKN2 PKP4 PLA2G15 PLA2G4C PLA2G7 PLAA PLBD1 PLCB2 PLCD3 PLCG2 PLD4 PLEK PLEKHF1 PLEKHH1 PLEKHM3 PLG PLIN2 PLK4 PLTP PLXNA1 PLXNA3 PLXNC1 PLXND1 PMEPA1 PMS1 PNKP PNN PNO1 PNPLA8 PNPT1 PNRC2 POC1A POLA1 POLD1 POLD2 POLG2 POLK POLR1F POLR2E POLR2I POLR2L POLR3F POPDC2 POU2AF1 POU2F1 PPAN PPFIA4 PPID PPIE PPIF PPIG PPIL4 PPIP5K2 PPL PPM1E PPM1K PPP1CB PPP1R12A PPP1R35 PPP2R3C PPP2R5C PPP2R5D PPP3CA PPP3CB PPP3R1 PPP4R2 PPTC7 PPWD1 PRDM9 PRDX2 PREX1 PRF1 PRG4 PRKAA1 PRKACA PRKACB PRKAR2B PRKCB PRKD3 PRMT2 PRNP PRP4K PRPF38B PRPF39 PRPF40A PRPSAP1 PRR11 PRRC2C PRRG1 PSIP1 PSMA8 PSMB10 PSMB3 PSMB5 PSMB6 PSMC3IP PSMC6 PSME4 PSRC1 PTAR1 PTEN PTGES2 PTK2 PTMS PTP4A2 PTPN13 PTPN2 PTPN22 PTPN4 PTPN9 PTPRC PTPRJ PTPRS PUF60 PUM2 PURA PURB PUS10 PUSL1 PWWP2A PYCR3 PYROXD1 QDPR QKI QPCT QSER1 QTRT1 R3HCC1 R3HDM1 R3HDM4 RAB11FIP2 RAB13 RAB14 RAB2B RAB37 RAB39A RAB40B RAB5A RAB8B RABEP1 RABGAP1L RABL2A RAD17 RAD50 RAET1E RALGAPA1 RANBP2 RANBP6 RAP1A RAP2C RAPGEF1 RAPGEF4 RAPGEF6 RAPGEFL1 RARA RASA1 RASA2 RASA3 RASA4 RASGRF2 RASGRP3 RASGRP4 RB1 RB1CC1 RBBP4 RBBP6 RBBP8 RBFOX3 RBL1 RBM25 RBM26 RBM27 RBM34 RBM39 RBM41 RBM44 RBM47 RBM6 RBM7 RBMS1 RC3H1 RC3H2 RCAN1 RCBTB2 RCN1 RDM1 REEP2 REL RELL1 RELT REV3L RFC1 RFK RFX1 RFX7 RGMB RGS13 RGS14 RGS18 RGS4 RGS8 RHOF RHOQ RICTOR RIF1 RIMOC1 RIOK1 RLF RLIM RMI1 RMI2 RNASE6 RNASEH2C RNF111 RNF122 RNF130 RNF138 RNF168 RNF170 RNF183 RNF19A RNF213 RNF6 RNGTT RNPC3 ROCK1 ROCK2 ROMO1 RPE RPGR RPGRIP1 RPGRIP1L RPIA RPL11 RPP38 RPRD1B RPS14 RPS19BP1 RPS6KA3 RPS6KA5 RPS6KB1 RPUSD1 RRAD RRAGD RRM2B RRP9 RSBN1 RSBN1L RSF1 RSL1D1 RSRC2 RTBDN RTKN2 RUFY2 RUFY3 RUNX1 RUNX3 RWDD2A RYBP RYR1 S100A4 SACK1H SACM1L SACS SAMD15 SAMD9L SAMHD1 SAMSN1 SAP30L SASS6 SBF2 SBNO1 SCAF11 SCAI SCAPER SCCPDH SCFD1 SCLT1 SCMH1 SCML4 SCN8A SCNN1B SCRN2 SCYL1 SCYL2 SDCCAG8 SEC22A SEC24A SEC61B SEC62 SEC63 SECISBP2L SELL SEMA4B SEMA4D SEMA6B SEMA7A SENP6 SENP7 SEPHS2 SERHL2 SERINC1 SERPINB1 SERPINF1 SERPINI1 SESN1 SESN3 SETBP1 SETD2 SETDB2 SETX SF3B1 SF3B5 SFT2D1 SGK3 SGPP1 SGSM2 SGSM3 SH2D1B SH2D2A SH3BGRL SH3BP1 SH3BP2 SH3GLB1 SH3KBP1 SH3RF1 SHANK2 SHCBP1 SHOC2 SHPRH SIAE SIGMAR1 SIPA1L2 SIRPA SIRT1 SIVA1 SIX5 SKIC3 SKIL SLA2 SLAMF1 SLC11A1 SLC12A2 SLC12A3 SLC12A4 SLC12A8 SLC14A1 SLC15A2 SLC15A4 SLC16A4 SLC19A1 SLC1A4 SLC25A10 SLC25A32 SLC25A33 SLC25A36 SLC25A38 SLC25A46 SLC26A2 SLC27A3 SLC27A4 SLC29A1 SLC29A4 SLC2A6 SLC30A4 SLC30A5 SLC34A1 SLC35A3 SLC35B2 SLC35F2 SLC39A10 SLC39A4 SLC41A3 SLC45A3 SLC4A7 SLC66A3 SLC6A6 SLC7A6 SLC9A7 SLCO4A1 SLFN12 SLFN12L SLFN5 SLK SLMAP SLPI SLTM SMAD1 SMAD6 SMARCA4 SMARCA5 SMARCAD1 SMARCB1 SMC1A SMC2 SMC3 SMC4 SMC5 SMC6 SMCHD1 SMG1 SMPD2 SMTN SMYD2 SNAP23 SNRNP35 SNRNP48 SNX10 SNX13 SNX2 SNX32 SNX33 SNX5 SNX8 SOCS4 SOD2 SON SORBS2 SORL1 SOS1 SOS2 SOX5 SP3 SP4 SPAG9 SPATA1 SPATA13 SPDYA SPINK2 SPINT2 SPIRE2 SPOPL SPRED2 SPRY2 SPSB2 SPTY2D1 SRD5A1 SREBF2 SREK1 SREK1IP1 SRGN SRM SRP54 SRRD SRSF10 SRSF11 SSB SSBP2 SSBP3 SSBP4 SSNA1 SSTR3 ST14 ST3GAL3 ST3GAL6 ST8SIA1 ST8SIA4 ST8SIA5 ST8SIA6 STAG1 STAG2 STAP1 STBD1 STEEP1 STIL STIM2 STK17B STK40 STOML1 STRBP STRN STRN3 STX16 STYX SUB1 SULT1A1 SUV39H2 SUZ12 SWAP70 SYAP1 SYNCRIP SYNE1 SYNGR2 SYPL1 SYTL3 TAB2 TAB3 TAF1 TAF10 TAF1D TAF4 TAF4B TAF6 TANK TAOK1 TARS3 TASL TATDN2 TAX1BP1 TAX1BP3 TBC1D15 TBC1D22A TBC1D23 TBC1D2B TBC1D4 TBC1D5 TBC1D8B TBCB TBX21 TBX6 TCEA1 TCERG1 TCF20 TCF4 TCP11L2 TCTN1 TEP1 TERF1 TESK1 TEX264 TEX9 TFAP4 TFRC TGFBI TGFBR1 TGS1 THAP2 THAP6 THAP7 THNSL1 THOC1 THOC2 THOP1 THYN1 TIA1 TIMM13 TIMM17B TIMM22 TIMM50 TJP2 TK2 TKTL1 TLE6 TLK1 TLK2 TLL1 TLR3 TLR4 TLR6 TM6SF1 TM9SF3 TMBIM1 TMED5 TMED7 TMEM106B TMEM106C TMEM120B TMEM131 TMEM156 TMEM161B TMEM163 TMEM170B TMEM174 TMEM184B TMEM184C TMEM201 TMEM231 TMEM51 TMEM64 TMEM67 TMEM9 TMEM97 TMF1 TMIGD1 TMOD3 TMT1A TMTC3 TMX3 TNFAIP3 TNFRSF13B TNFRSF1B TNFRSF21 TNFSF14 TNFSF8 TNNI2 TNPO3 TNRC18 TNRC6A TNRC6B TNRC6C TOMM70 TOP1 TOP2A TOP2B TOPORS TOX2 TP53INP1 TPCN2 TPK1 TPP2 TPR TRA2A TRAF5 TRAPPC8 TREM1 TRIM23 TRIM25 TRIM3 TRIM33 TRIM45 TRIM46 TRIM5 TRIM59 TRIM7 TRIO TRIP10 TRIP11 TRIP12 TRIP4 TRMU TRNT1 TRPM2 TRPM7 TSNAXIP1 TSPAN1 TSPAN2 TSPAN32 TSPAN33 TSPAN5 TSPO TSSC4 TTBK2 TTC14 TTC3 TTC39C TTK TTL TTLL1 TUBA1B TUBB2A TUBB3 TUBG1 TUBGCP5 TUG1 TXK TXLNG TXNDC11 TXNDC16 TXNRD2 UBA3 UBA6 UBE2C UBE2G1 UBE2L6 UBE2M UBE2R2 UBE2V2 UBE3A UBN2 UBR1 UBR3 UBTD1 UBXN11 UBXN2A UBXN2B UBXN4 UBXN6 UBXN7 UCHL1 UCHL5 UCK1 UEVLD UIMC1 ULBP1 UNC13A UPF2 UPF3B UPK3B UPRT UQCR11 UQCRC1 UROD USO1 USP1 USP15 USP16 USP2 USP22 USP24 USP25 USP30 USP32 USP34 USP37 USP38 USP45 USP47 USP53 USP6NL USP8 USP9X UST VAC14 VANGL1 VASP VAV1 VBP1 VCPIP1 VEZF1 VIPR1 VPS13A VPS13B VPS26A VPS35 VPS37A VPS54 VSIG10 VSTM2L WAC WDFY1 WDFY4 WDR25 WDR26 WDR37 WDR43 WDR44 WNT10A WNT5A WRN WSB1 WWP1 XIAP XK XPNPEP1 XPO1 XPR1 XRN1 XRN2 XYLT2 YES1 YIF1A YIF1B YME1L1 YOD1 YTHDC1 YTHDC2 YTHDF3 YY1 ZBTB1 ZBTB11 ZBTB20 ZBTB26 ZBTB32 ZBTB33 ZBTB35 ZBTB37 ZBTB38 ZBTB41 ZBTB42 ZBTB44 ZBTB6 ZBTB7B ZC3H11A ZC3H13 ZC3H15 ZC3H6 ZC3H7A ZDHHC14 ZDHHC20 ZDHHC21 ZDHHC4 ZEB1 ZFAND5 ZFAT ZFC3H1 ZFP36L2 ZFP62 ZFPM1 ZFR ZFX ZFYVE16 ZFYVE21 ZHX1 ZKSCAN1 ZMAT1 ZMAT5 ZMIZ1 ZMYM1 ZMYM2 ZMYM5 ZMYM6 ZNF106 ZNF124 ZNF14 ZNF141 ZNF146 ZNF148 ZNF157 ZNF182 ZNF260 ZNF266 ZNF273 ZNF280C ZNF280D ZNF281 ZNF292 ZNF317 ZNF318 ZNF32 ZNF322 ZNF329 ZNF347 ZNF354C ZNF358 ZNF367 ZNF385A ZNF397 ZNF420 ZNF445 ZNF451 ZNF490 ZNF493 ZNF518A ZNF569 ZNF571 ZNF597 ZNF605 ZNF606 ZNF619 ZNF627 ZNF644 ZNF654 ZNF655 ZNF667 ZNF707 ZNF710 ZNF736 ZNF768 ZNF770 ZNF771 ZNF780B ZNF790 ZNF800 ZNF81 ZNF823 ZNF827 ZNF841 ZNF846 ZNHIT1 ZNRF2 ZPBP2 ZRANB1 ZRANB2 ZSCAN29 ZYG11B ZZZ3
Column: 41467_2024_47012_MOESM6_ESM.xlsx-20230202_supplementary_table_2-Human

Paper: PMC10991284
